Paper: PMC12354970
Source: Rummagene, which extracts columns of genes from supplementary tables. Genes are given as human symbols even where the study used another organism, and not in the table's order.

Column: main.nxml-Table_1-Cancer
Genes (17): QPCT PC AR POLE RB1 ESR1 PTEN EGFR MYC KRAS CTNNB1 CYP17A1 BGLAP ERBB2 RAF1 ANXA1 MAP2K1

Column: main.nxml-Table_2-Hub_Gene
Genes (9): ERBB2 MYC AR MAP2K1 AKT1 EGFR RB1 TP53 ESR1

Column: main.nxml-Table_3-Cancer_Type
Genes (10): QPCT ESR1 PC MYC MAP2K1 BGLAP AR ERBB2 EGFR RB1
